Paper: PMC9226973
Source: Rummagene, which extracts columns of genes from supplementary tables. Genes are given as human symbols even where the study used another organism, and not in the table's order.

Column: 3742447.f1.docx-0-Gene_name
Caption: Table S1: 67 necroptosis-associated genes  Click here for additional data file
Genes (67): ALK APP ATRX AXL BACH2 BCL2 BCL2L11 BNIP3 BRAF CASP8 CD40 CDKN2A CFLAR CYLD DIABLO DNMT1 EGFR FADD FAS FASLG FLT3 GATA3 HAT1 HDAC9 HSP90AA1 HSPA4 ID1 IDH1 IDH2 IPMK ITPK1 KLF9 LEF1 MAP3K7 MAPK8 MLKL MPG MYC MYCN OTULIN PANX1 PLK1 RIGI RIPK1 RIPK3 RNF31 SIRT1 SIRT2 SIRT3 SLC39A7 SPATA2 SQSTM1 STAT3 STUB1 TARDBP TERT TLR3 TNF TNFRSF1A TNFRSF1B TNFRSF21 TNFSF10 TRAF2 TRIM11 TSC1 USP22 ZBP1

Column: 3742447.f2.docx-0-NecrGene
Caption: Table S2: the cor-expression results of necroptosis-related genes and lncRNAs  Click here for additional data file
Genes (27): BRAF CASP8 CD40 CDKN2A FADD FAS HAT1 IPMK ITPK1 LEF1 MAPK8 MLKL MYCN PLK1 RIPK1 RIPK3 SIRT1 SIRT3 STAT3 STUB1 TLR3 TNFRSF1A TNFRSF1B TNFSF10 TRIM11 TSC1 USP22
